Paper: PMC6563817
Source: Rummagene, which extracts columns of genes from supplementary tables. Genes are given as human symbols even where the study used another organism, and not in the table's order.

Column: v1.xml-Table_1-Kinase
Genes (5): CAMK1, MAP4K5, SGK1, DYRK1A, MARK1

Column: v1.xml-Table_3-Kinase
Genes (5): MOS, CHEK1, TTK, MARK1, TP53RK
